Source: Rummagene, which extracts columns of genes from supplementary tables. Genes are given as human symbols even where the study used another organism, and not in the table's order.

Genes (7): HECTD4 CDKAL1 HNF4A INSIG1 BMPR1B CCDC63 IGF2BP2
Column: dmj-38-375.pdf-2-Unnamed_2

Paper: PMC4209352
